Source: Rummagene, which extracts columns of genes from supplementary tables. Genes are given as human symbols even where the study used another organism, and not in the table's order.

Genes (15): ALS2, ANG, AR, CHMP2B, DAO, FIG4, GLE1, OPTN, SETX, SOD1, SPG11, TARDBP, UBQLN2, VAPB, VCP
Column: IJCB2012-908724.nxml--Gene
Caption: number of different genes, each of them accounting for a different percentage of cases (**Table 1**)  Genes involved in MNDsALS1ALS2ALS4ALS5ALS6ALS8ALS9ALS10ALS11ALS12ALSSBMASMALCCS1

Genes (13): ALS2, ANG, AR, FIG4, FUS, GLE1, OPTN, SETX, SMN1, SOD1, SPG11, TARDBP, VAPB
Column: IJCB2012-908724.nxml--MND
Caption: number of different genes, each of them accounting for a different percentage of cases (**Table 1**)  Genes involved in MNDsALS1ALS2ALS4ALS5ALS6ALS8ALS9ALS10ALS11ALS12ALSSBMASMALCCS1

Paper: PMC3362844
